Paper: PMC5802042
Source: Rummagene, which extracts columns of genes from supplementary tables. Genes are given as human symbols even where the study used another organism, and not in the table's order.

Column: or-39-03-0929.nxml--Gene
Caption: 200 genes that showed maximum upregulation and downregulation are shown in Tables II and **III**  The 100 downregulated genesCREBRFPNPLA4HLFGFRA1ART4USP47NT5DC1BDH2SAP18PREX2MIR4738LAMTOR3USP9XF8BC022047PARD3BSCAMP1ZRSR2COX7BRPS4XSSBP2RBMS3ROBO2KDM6ASYNJ2BP-COX16SCN7AGAB1SESN1NFIASLC18A2SEC62CIRBPCD59PIK3R1METTL14THRBNR3C2THAP2SEPP1FAT4NFIXUSP7RP11-5C23.1ANK3LOC100507073MACF1KIAA1143CLURORASEC63C11orf58EPM2AIP1EIF1AXARSDPCM1SMARCA2UTRNREPS2FCER1AZNF462CEP68ZNF540FOXO3RP11-819C21.1PRSS12MAGI1C1orf21EIF3FMAP6PNRC2TSPYL1FAM172ACCDC146PRMT2ACACBCTC-429P9.3RIOK2FBXO9CRBNCLK4ATXN10ARID1BLINC00478WDFY3-AS2SRSF8ATXN3RPL15GPRASP2PTCH1UBE2IKPNA5PDCD2TXLNGGTF2H5SPRY2ADH1BFAM120BPRPF38AVEPH1RPS4XP2
Genes (91): ACACB ADH1B ANK3 ARB2A ARID1B ARSD ART4 ATXN10 ATXN3 BDH2 C11orf58 C1orf21 CCDC146 CD59 CEP68 CIRBP CLK4 CLU COX7B CRBN CREBRF EIF1AX EIF3F EPM2AIP1 F8 FAM120B FAT4 FBXO9 FCER1A FOXO3 GAB1 GFRA1 GPRASP2 GTF2H5 HLF KDM6A KIAA1143 KPNA5 LAMTOR3 MACF1 MAGI1 MAP6 METTL14 NFIA NFIX NR3C2 NT5DC1 PARD3B PCM1 PDCD2 PIK3R1 PNPLA4 PNRC2 PREX2 PRMT2 PRPF38A PRSS12 PTCH1 RBMS3 REPS2 RIOK2 ROBO2 RORA RPL15 RPS4X SAP18 SCAMP1 SCN7A SEC62 SEC63 SELENOP SESN1 SLC18A2 SMARCA2 SPRY2 SRSF8 SSBP2 SYNJ2BP-COX16 THAP2 THRB TSPYL1 TXLNG UBE2I USP47 USP7 USP9X UTRN VEPH1 ZNF462 ZNF540 ZRSR2
